Paper: PMC11618023
Gene lists read by software from the paper's tables and supplementary files (Rummagene). Names were converted to human gene symbols, whatever the organism studied; row order is not kept.

Column: mmc1.pdf-6-Unnamed_0
Genes (16): C8B, COLEC10, C5AR1, ITGB2, COLEC11, VTN, CD59, C5, CLU, CFH, CFI, ITGAX, FCN3, C8G, CD46, CD93
